Gene lists read by software from the paper's tables and supplementary files (Rummagene). Names were converted to human gene symbols, whatever the organism studied; row order is not kept.

Genes (33): ACSM3, A1CF, RPS8, RBFOX1, TMEM121, FAM81A, NR2E1, ALDH1A2, ZDHHC21, ICAM5, GCKR, DLL3, PTPRZ1, CDH4, PALM2AKAP2, PDE3B, NMRK2, TLX2, MYH6, ABCC2, GBX2, NRN1, NOG, C8B, CCN4, DSCAM, KDR, VRTN, TEAD1, TMPRSS15, ACSM2B, ANKRD1, PAX3
Column: pone.0032426.s001.docx-0-Symbol
Caption: CTC status. We identified a set of 34 genes which formed the CTC-predictive profile (**Table S1**)  The 34 genes that make up the CTC-predictive profile, together with their cellular location, gene product type, and whether they were up- or down-regulated in tumors from CTC-positive patients. Those in bold were the 22 that were available to estimate the CTC profile in the first validation dataset.(DOCX)  Click here for additional data file

Paper: PMC3285692
